Paper: PMC9841685
Gene lists read by software from the paper's tables and supplementary files (Rummagene). Names were converted to human gene symbols, whatever the organism studied; row order is not kept.

Column: 13578_2023_Article_953.nxml--Class
Caption: the cytoplasm prior to incorporation into chromatin. In mammals, the HDAC family consists of **1**  The classification, structure, location and identified substrates of HDACsHDAC1HDAC4Histones, HDAC3, YY1, MEF2, Runx2, CaM, 14–3-3HDAC6HDAC11SIRT1Yeast Sir2
Genes (13): HDAC5, HDAC2, HDAC8, SIRT3, SIRT6, HDAC3, HDAC9, SIRT7, HDAC7, SIRT2, HDAC10, SIRT5, SIRT4

Column: 13578_2023_Article_953.nxml--Member
Genes (5): HDAC11, HDAC4, HDAC1, HDAC6, SIRT1
